Source: Rummagene, which extracts columns of genes from supplementary tables. Genes are given as human symbols even where the study used another organism, and not in the table's order.

Genes (10): NOD2, ABCG2, CYP2B6, CYP2C9, CYP3A4, CYP2C19, TPMT, UGT1A9, SLCO1B1, ABCB1
Column: mmc1.docx-3-Unnamed_1

Genes (7): CYP2C19, ABCC2, CYP3A5, CYP2B6, SLCO1B1, CYP3A4, ABCB1
Column: mmc1.docx-5-GENETIC_PARAMETERS

Paper: PMC12319246
